Paper: PMC4032937
Gene lists read by software from the paper's tables and supplementary files (Rummagene). Names were converted to human gene symbols, whatever the organism studied; row order is not kept.

Column: fnmol-07-00038.nxml--Gene
Caption: First-degree relatives of glaucoma patients have a **2**  POAG-associated genesAGTR2APOEASB10ATOH7C7CAV1/CAV2CDKN1ACDKN2B-AS1CYP1B1EDNRAELOVL5GAS7GLC1BGSTM1HK2IGF2IL1BLOXL1MMP1MTHFRMYOCNCK2NOS3NPPAOCLMOPA1OPTNSix1/Six6SRBD1TAP1TMCO1TNFTP53WDR36
Genes (29): CDKN1A, OPTN, MTHFR, APOE, C7, OPA1, GSTM1, AGTR2, NOS3, IGF2, NCK2, MMP1, ELOVL5, EDNRA, TP53, TMCO1, SRBD1, TNF, HK2, ATOH7, ASB10, NPPA, MYOC, CYP1B1, LOXL1, GAS7, WDR36, IL1B, TAP1
